Paper: PMC7089947
Gene lists read by software from the paper's tables and supplementary files (Rummagene). Names were converted to human gene symbols, whatever the organism studied; row order is not kept.

Column: 41467_2020_15342_MOESM9_ESM.xlsx-Suppl_Table_7-Supplementary_Table_7_Differentially_expressed_genes_Crohn_s_Disease_only_for_inflamed_vs_non-inflamed_mucosa
Caption: Supplementary Data 7
Genes (1945): A1CF AACS ABCA8 ABCB1 ABCF2 ABHD17C ABLIM2 ABR ABTB2 ACAD8 ACAD9 ACAP1 ACAT1 ACE2 ACKR4 ACO1 ACO2 ACOT11 ACOT13 ACOT9 ACOX3 ACSF2 ACSL1 ACSL4 ACSM3 ACSS2 ACTN4 ACVR1 ADA ADAMDEC1 ADAR ADCY6 ADCY9 ADD3 ADGRA3 ADGRG1 ADGRG6 ADGRG7 ADM ADM2 ADNP ADORA2A ADRA2A AFAP1 AFDN AFG3L2 AFTPH AGMO AGT AGTRAP AHCYL2 AHDC1 AHNAK AIFM3 AKAP1 AKAP10 AKAP19 AKAP7 AKAP9 ALAD ALDH1L1 ALDOB ALKBH6 ALOX5 ALOX5AP ALPL ALS2CL AMACR AMT AMZ2 ANGPTL2 ANGPTL4 ANK3 ANKH ANKHD1 ANKHD1-EIF4EBP3 ANKRD13A ANKRD27 ANKRD9 ANKS1A ANKS4B ANXA1 ANXA2 ANXA4 ANXA5 ANXA6 APBA3 APBB1IP APLNR APMAP APOBEC1 APOBEC3A APOBEC3B APOBEC3C APOBEC3F APOBEC3G APOL2 APOL3 APOOL APP APPL2 AQP3 AQP8 AQP9 ARAP1 ARF6 ARFGAP3 ARFGEF1 ARHGAP17 ARHGAP30 ARHGAP4 ARHGAP42 ARHGAP44 ARHGDIB ARHGEF10L ARHGEF11 ARHGEF6 ARID5A ARMH3 ARNT ARPC1A ARPC1B ARPC5 ARRB1 ARV1 ASAH1 ASB13 ASCL2 ASF1A ASTE1 ATAD1 ATE1 ATF1 ATF6B ATG101 ATG4B ATG4D ATOH1 ATP10B ATP12A ATP1A1 ATP1B3 ATP23 ATP2C2 ATP5MC3 ATP6V1B2 ATP8B1 ATPAF1 ATXN1L AURKB AVL9 AXIN2 AZGP1 B3GALT5 B3GNT3 B3GNT7 B4GALNT3 B9D1 BACE2 BAP1 BASP1 BATF BATF2 BAZ1B BBS4 BCAR1 BCAR3 BCAS4 BCAT2 BCKDHA BCKDHB BCL2A1 BCL2L11 BCL2L12 BCL3 BCL6 BDH1 BEST2 BEST4 BET1 BGN BICDL1 BICDL2 BICRAL BLCAP BLNK BLVRA BMP1 BNIP3 BOD1 BRD3 BRPF3 BST2 BTBD1 BTBD7 BTG3 BTK BTN2A1 BTN3A1 BTN3A2 BTN3A3 BYSL BZW2 C11orf96 C1QTNF5 C1R C1RL C1S C1orf21 C1orf210 C1orf226 C2 C22orf39 C2CD2L C2CD4A C2CD4B C3AR1 C4A C4B C4BPA C4BPB C5orf15 C6orf136 C8orf33 C9orf152 CA1 CA12 CA2 CA7 CA9 CABLES1 CACFD1 CALHM6 CAMK1D CAMK2D CAMK2N1 CAMTA2 CANT1 CAPN13 CAPN15 CAPN2 CAPN5 CARD11 CARD16 CARD6 CASD1 CASP1 CASP4 CASZ1 CAVIN3 CBLB CBR3 CBX1 CBX4 CCDC134 CCDC167 CCDC3 CCDC71L CCL11 CCL13 CCL2 CCL22 CCL24 CCL3 CCL3L3 CCL4 CCL4L2 CCN1 CCNF CCR1 CCR7 CD164 CD177 CD2 CD22 CD274 CD300A CD300E CD300LF CD33 CD34 CD37 CD38 CD3D CD40 CD44 CD48 CD52 CD53 CD55 CD68 CD69 CD74 CD79A CD82 CD9 CD93 CDC14A CDC20 CDC25B CDC42BPG CDC42EP2 CDC42EP3 CDC6 CDH1 CDH3 CDH5 CDHR1 CDKN2B CDKN3 CDX1 CDX2 CEACAM7 CEBPB CENPA CEP104 CEP131 CEP170B CERCAM CERS6 CES2 CES3 CETN2 CFB CFDP1 CFI CFTR CHAC1 CHAD CHCHD7 CHGA CHI3L1 CHI3L2 CHKA CHP2 CHPF CHRDL2 CHST11 CHST2 CHST5 CIITA CIMAP1B CITED2 CITED4 CKAP2 CKB CKLF CKS2 CLC CLCA4 CLCN2 CLCN3 CLDN1 CLDN2 CLDN23 CLDN8 CLEC14A CLEC4A CLEC4E CLIC2 CLIC5 CLN3 CLSTN1 CLTC CLUH CMAS CMC1 CMTM2 CMTM4 CNFN CNNM3 CNNM4 CNOT2 CNOT6 CNPY2 CNPY4 COBL COG1 COG2 COG3 COL12A1 COL15A1 COL16A1 COL18A1 COL1A1 COL1A2 COL4A1 COL4A2 COL5A2 COL5A3 COL6A3 COL7A1 COQ2 COQ6 COQ8A CORO1A COTL1 COX10 COX16 CPB1 CPM CPNE2 CPNE8 CPQ CPT2 CPTP CPXM1 CPZ CRACD CREB3 CREB3L2 CRELD2 CRIP2 CRKL CRY2 CS CSF2RB CSF3 CSF3R CSRNP1 CSRP1 CSRP2 CST7 CSTA CTBP1 CTCF CTDP1 CTDSP2 CTHRC1 CTLA4 CTNNBL1 CTNND1 CTPS1 CTR9 CTSC CTSG CTSH CTSK CUL3 CUX1 CWH43 CXCL1 CXCL10 CXCL11 CXCL16 CXCL17 CXCL2 CXCL3 CXCL5 CXCL6 CXCL8 CXCL9 CXCR1 CXCR2 CXCR6 CYB5B CYBB CYCS CYP2C18 CYP2C9 CYP2W1 CYP4F12 CYTH3 CYTH4 CYTIP D2HGDH DAAM1 DAB2 DAO DAPP1 DCAKD DCBLD1 DCTN1 DDIT4 DDR1 DEF6 DEFA5 DEFA6 DEFB4A DEFB4B DENND2A DERL3 DESI1 DGCR2 DGKD DHODH DHRS11 DHX15 DHX16 DHX32 DHX38 DHX58 DLAT DLD DLGAP4 DMBT1 DMTN DNAJB11 DNAJC1 DNAJC11 DNAJC21 DNM2 DNMBP DOC2B DOCK1 DOCK8 DOK1 DOK2 DOLK DPEP1 DPP7 DPYD DPYSL3 DRAM1 DSC2 DSG2 DSP DST DUOX2 DUOXA1 DUOXA2 DUS3L DUSP16 DUSP2 DUSP4 DUSP5 DUSP7 DYNC1H1 DYNC1LI2 EAF2 EBI3 ECH1 ECSCR ECT2 EDIL3 EDN1 EDN3 EEF1AKMT1 EEF1AKMT2 EFCAB14 EFEMP2 EGFL7 EHD2 EIF2B5 EIF2S1 EIF4A1 EIF4B EIF4EBP2 EIF4EBP3 ELF4 ELK3 ELL2 ELOVL5 ELP5 EMC1 EMG1 EMP3 ENDOD1 ENTPD1 ENTPD4 ENTPD8 EPB41L4B EPC2 EPHB2 EPHB3 EPHX1 EPN3 EPS8 EPSTI1 ERBB3 ERLEC1 ERMAP ERMP1 ERN2 ERO1A ERRFI1 ESRP1 ESRP2 ESYT2 ETHE1 ETV7 EVA1B EVI2A EVI2B EXD3 EXPH5 EXT2 F2R F2RL1 F3 FAAH FADS1 FADS2 FADS3 FAM107B FAM117B FAM120A FAM133B FAM162A FAM168B FAM171A1 FAM177A1 FAM20B FAM20C FAM3B FAM3D FAM50B FAM53B FAM8A1 FAS FASTKD1 FBXO25 FBXO31 FBXO32 FBXO6 FCER1G FCGR1A FCGR3A FCGR3B FCN1 FCN3 FEN1 FEV FFAR2 FFAR4 FGD3 FGD5 FGF7 FGFR3 FGR FHDC1 FHL2 FILIP1L FITM2 FKBP4 FMNL1 FN1 FN3K FOLH1 FOSL1 FOXA2 FOXO1 FOXP1 FOXQ1 FPR1 FPR2 FRAT1 FRAT2 FRMD1 FRZB FSCN1 FSTL1 FSTL3 FUOM FUT8 FXYD3 FYCO1 FYN FYRD1 FZD1 FZD7 FZD8 G0S2 GAB2 GAK GAL3ST1 GAL3ST2 GAL3ST4 GALK1 GALNT12 GALNT2 GAREM2 GAS6 GATA6 GATD3 GBA2 GBF1 GBP1 GBP2 GBP4 GCG GEM GET4 GFM1 GFM2 GFPT1 GFUS GGA1 GGH GGT5 GGT7 GID8 GIGYF2 GIMAP1 GIMAP2 GIMAP5 GIMAP7 GINM1 GIPC1 GJA4 GJB3 GK GLDN GLIPR2 GLRX GLTP GMCL1 GMDS GMFG GMNN GMPR GNA15 GNAI2 GNE GNG11 GNPTAB GNS GOLIM4 GOLPH3L GOT1 GOT2 GPA33 GPBP1L1 GPC4 GPCPD1 GPER1 GPR107 GPR137B GPR15LG GPR183 GPX8 GRAMD2B GRAMD4 GREM2 GRINA GRK5 GSDMB GSDMD GSPT1 GSPT2 GSS GTF2E2 GTF3C2 GUCA2A GUCA2B GUCY2C GUK1 GYG1 GYS1 GZMB H1-0 H2AC19 H2AC25 H2BC5 HACD2 HAPLN3 HBEGF HCAR2 HCAR3 HCCS HCFC1R1 HCK HCLS1 HCST HDAC6 HDC HECTD1 HEG1 HEPACAM2 HES1 HES2 HHEX HHLA2 HIBADH HIGD1A HIPK1 HIRA HK3 HKDC1 HLA-DMA HLA-DMB HLA-DOB HLA-DRA HLX HMGCS2 HMGN3 HNF4A HNMT HNRNPH3 HNRNPL HNRNPUL1 HOXA11 HOXA13 HOXB13 HOXD13 HP1BP3 HPS5 HS3ST6 HSBP1L1 HSD11B1 HSD11B2 HSD17B11 HSD3B7 HSH2D HSP90B1 HSPA1A HSPA1B HSPA2 HSPA5 HTRA1 HTRA3 HTT HUWE1 IARS2 ICAM1 ICAM2 IDH3A IDO1 IER5L IFI30 IFI35 IFI44 IFI6 IFIH1 IFIT2 IFIT3 IFIT5 IFITM1 IFITM2 IFNAR2 IFT57 IGF1R IGF2BP2 IGFBP2 IGFBP5 IGFBP7 IGL IGLL5 IGSF3 IGSF9 IHH IL10RB IL11 IL1A IL1B IL1R1 IL1R2 IL1RN IL21R IL27RA IL2RA IL2RB IL4I1 IL6 ILDR1 ILRUN IMPA2 ING5 INIP INO80 INO80C INPP5A INPP5D INSL5 INSM1 IQSEC2 IRAK1 IREB2 IRF1 IRF2BP2 IRF6 IRF9 IRS1 ISG15 ISG20 IST1 ISX ITCH ITGA2 ITGA5 ITGAX ITGB2 ITGB6 ITM2C ITPKA JAK3 JAML JMJD6 JSRP1 KAT7 KAT8 KCNE3 KCNK5 KCNN3 KCTD12 KDELR3 KDM4A KDM5C KDR KGD4 KHDRBS3 KHSRP KIAA0930 KIAA1191 KIAA1671 KIF13A KIF13B KIFC2 KLF2 KLF3 KLF4 KLF5 KLF9 KLHDC9 KLHL12 KLHL5 KLK1 KLK10 KLK12 KPNA2 KPTN KRT17 KRT7 KRTAP13-2 KTN1 L1TD1 LAIR1 LAMP3 LAMTOR4 LAP3 LAPTM5 LAT2 LBH LCMT1 LCN15 LCN2 LCP1 LCP2 LDHA LDHD LETM1 LFNG LGALS4 LGALS9B LGALSL LGMN LIAS LILRA5 LILRB2 LILRB3 LILRB5 LIMD1 LIMS1 LIPG LIPH LLGL2 LMF2 LMO4 LMTK2 LNPK LOC102724971 LOXL2 LPAR5 LPCAT1 LPGAT1 LPL LRATD1 LRIG1 LRIG3 LRP1 LRP5 LRPPRC LRRC1 LRRC31 LRRC75A LRRN2 LSG1 LSR LTB LTBP2 LTBP4 LUM LY96 LYN LYPD1 LYPD8 LYRM1 LYSMD2 LYZ LZTR1 MAB21L4 MACIR MACROD1 MAD2L1BP MAD2L2 MADCAM1 MAGI3 MAL2 MALT1 MAML1 MAML3 MANBA MANF MAOA MAP2K6 MAP7 MAPK1 MAPK13 MAPRE3 MARCKS MARK2 MARS2 MARVELD1 MAX MBOAT1 MBTD1 MBTPS1 MCAM MCCC1 MCF2L MCFD2 MCOLN2 MCTS1 MCUB MDH1 ME1 MECP2 MED12 MED9 MEOX1 METTL25B MEX3D MFAP2 MFGE8 MFN2 MFSD2A MGAT4B MGAT5 MGP MICA MICAL2 MICAL3 MICB MID1IP1 MIEF1 MIER3 MINDY1 MINK1 MKKS MKRN1 MLLT3 MLXIP MMP1 MMP10 MMP12 MMP14 MMP15 MMP2 MMP25 MMP28 MMP3 MMP7 MMP9 MMRN2 MMUT MNDA MNX1 MOAP1 MOB3B MOCOS MPDU1 MPND MPV17 MPZL3 MRAP2 MRC2 MRGBP MRNIP MRPS25 MS4A12 MSC MSN MTHFS MTMR11 MTMR4 MTPAP MUC12 MUL1 MVB12B MX1 MXI1 MYB MYD88 MYH11 MYH9 MYO10 MYO15B MYO19 MYO1D MYO1F MYO1G MYOF MZB1 N4BP1 NAA10 NAAA NAMPT NAP1L1 NARS1 NBEAL2 NBPF1 NBR1 NCBP2AS2 NCEH1 NCF2 NCKIPSD NCOA5 NCOA6 NCOA7 NDFIP2 NDN NDNF NDRG2 NDUFA10 NDUFS1 NDUFS2 NEDD1 NEDD4L NEO1 NES NET1 NEU4 NEURL1B NFIL3 NFKB2 NFYC NGEF NGLY1 NHEJ1 NHSL3 NID1 NINJ1 NIPAL2 NIPAL3 NISCH NKG7 NMI NMT1 NMT2 NNMT NNT NOS2 NOTCH1 NOTCH3 NPEPPS NPTN NPTX2 NR1H4 NR3C2 NRDC NRIP1 NRP1 NSMAF NSUN4 NT5DC2 NTN4 NUAK2 NUCB2 NUDT1 NUDT15 NUDT19 NUMA1 NUP62 NVL NXPE1 NXPE4 OAF OAS2 ODC1 OGA OGFOD3 OGFR OLFM4 OPA1 OPLAH OPN3 OR2I1 OR51E2 ORAI1 ORMDL3 OSBPL1A OSBPL2 OSM OSMR OSR1 OSR2 OSTC OTOP2 OTUD7B OTULINL OVOL1 OVOL2 P2RY1 P2RY13 P3H1 P3H3 P4HA1 P4HB PA2G4 PACSIN2 PADI2 PAK4 PALM PAN2 PANK3 PAQR5 PARM1 PARP12 PARP14 PARS2 PBX1 PC PCDH1 PCK1 PCLAF PCM1 PCSK1N PCSK6 PCSK7 PCTP PDCD1 PDCD11 PDCD4 PDCD6IP PDE3A PDE4B PDE8A PDGFRB PDHA1 PDHB PDIA4 PDIA6 PDK2 PDLIM7 PDPN PDSS2 PDXDC1 PDZK1IP1 PECAM1 PELO PER2 PEX1 PEX13 PF4 PFKFB3 PFKFB4 PFKM PGAM5 PGAP4 PGD PGM1 PGM3 PHF12 PHF2 PHLDA1 PHLDB1 PHLPP1 PHYKPL PID1 PIGS PIGU PIGZ PIK3IP1 PIK3R2 PIK3R3 PIK3R4 PIM1 PIM2 PIM3 PINK1 PIR PITPNC1 PKIB PKP2 PLA1A PLA2G10 PLA2G12A PLA2G2A PLAC9 PLAU PLAUR PLCD1 PLCD3 PLCE1 PLEK PLEK2 PLEKHB1 PLEKHG3 PLEKHG6 PLEKHO1 PLEKHO2 PLOD1 PLS3 PLVAP PLXNA2 PLXNB2 PLXND1 PMEPA1 PML PMP22 PMPCB PNKD PODXL POLR2A POLR3H POU2AF1 PPA1 PPARG PPARGC1A PPFIA1 PPFIBP2 PPIB PPP1R12B PPP1R26 PPP1R36 PPP1R3B PPTC7 PRAC1 PRAC2 PRAG1 PRDX1 PRDX4 PRDX6 PREP PRF1 PRKACA PRKACB PRKCB PRKCH PRKCI PRNP PROM2 PRORP PROS1 PRPF38B PRPF8 PRPS1 PRR15 PRSS2 PSEN1 PSEN2 PSKH1 PSMA3 PSMA5 PSMA6 PSMB10 PSMB2 PSMB8 PSMB9 PSME1 PSME2 PTAFR PTCD3 PTGDR PTGDS PTGFRN PTGR3 PTN PTP4A3 PTPN18 PTPN3 PTPN6 PTPN7 PTPN9 PTPRF PTPRN2 PTPRO PTPRR PTRH1 PUM2 PUS1 PWP2 PWWP2B PXDN PXMP2 PYCR1 PYGB PYY QPRT R3HCC1L RAB11FIP1 RAB11FIP4 RAB15 RAB31 RAB32 RAB37 RAB3GAP1 RAB40B RAB8A RABIF RAC2 RALBP1 RAMAC RAMP3 RAP1GAP2 RAPGEFL1 RASD1 RASGEF1B RASSF1 RASSF10 RASSF2 RASSF3 RAVER2 RBBP6 RBBP8 RBM38 RBM47 RBP4 RBP5 RBPJ RCAN2 RCN1 REG1A REG1B REG3A REG4 RELCH RELL1 REP15 RERE RETNLB RETREG2 RFLNA RFX5 RGCC RGMB RGP1 RGS14 RGS5 RHOU RIMKLA RIPK2 RIPOR1 RMI2 RMND5A RND1 RNF122 RNF144A RNF152 RNF167 RNF170 RNF2 RNF20 RNF213 RNF220 RNF31 RNF5 ROCK2 RORC RPL22L1 RPL26L1 RPN2 RRM2 RRN3 RTEL1 RTF1 RTL6 RTP4 RUNX3 RWDD3 S100A11 S100A12 S100A4 S100A8 S100A9 SAA1 SAA2 SAA2-SAA4 SACK1F SACK1G SAMD13 SAMD5 SART3 SAT1 SATB2 SBF2 SBNO2 SCAMP2 SCAP SCARB2 SCG2 SCGB2A1 SCGN SCIMP SCNN1B SCNN1G SCO2 SCPEP1 SCRIB SDAD1 SDF2L1 SEC11C SEC13 SEC61B SELE SELENBP1 SELENOH SELL SELP SEMA4G SEMA6A SEMA6B SEMA7A SENP3 SERGEF SERINC3 SERPINA3 SERPINB1 SERPINB5 SERPINB6 SERPINB9 SERPINE1 SERPINE2 SERPINH1 SERTAD2 SESN1 SETD1A SETD2 SETD3 SEZ6L2 SF3A1 SF3B4 SFT2D2 SFXN3 SGCB SGF29 SGK2 SGPP2 SGSM2 SH3BGRL2 SH3BP4 SH3D19 SH3GL1 SH3GLB2 SH3RF1 SH3RF2 SHMT2 SHROOM3 SIL1 SIPA1L2 SIPA1L3 SIRT6 SKAP1 SKIC2 SLA SLAIN2 SLAMF6 SLAMF7 SLC13A2 SLC15A3 SLC15A4 SLC16A4 SLC16A5 SLC16A9 SLC17A5 SLC1A5 SLC22A23 SLC22A5 SLC23A3 SLC25A13 SLC25A23 SLC25A38 SLC25A4 SLC26A2 SLC26A3 SLC26A6 SLC29A2 SLC2A10 SLC2A3 SLC2A5 SLC30A10 SLC35B1 SLC35D1 SLC35E4 SLC35F2 SLC35F6 SLC35G1 SLC36A1 SLC38A5 SLC38A7 SLC39A14 SLC39A8 SLC45A3 SLC48A1 SLC4A4 SLC5A1 SLC60A1 SLC6A14 SLC6A20 SLC7A5 SLC7A6 SLC9A1 SLC9A2 SLC9D1 SLCO2B1 SLFN5 SLITRK6 SLTM SLU7 SMAD7 SMAP2 SMARCAL1 SMCHD1 SMG1 SMIM14 SMIM5 SMOX SMPD3 SMPDL3A SMPDL3B SNORC SNRNP200 SNUPN SNX20 SNX24 SNX30 SNX4 SNX5 SOCS1 SOCS3 SOD1 SOD2 SORBS3 SORL1 SOX18 SP110 SP2 SP3 SPAG16 SPAG7 SPARC SPARCL1 SPATA2 SPATA20 SPCS3 SPECC1L SPI1 SPINK4 SPIRE2 SPNS2 SPOCK2 SPON1 SPON2 SPPL3 SPR SPRED2 SPRY2 SPRYD7 SPTAN1 SRD5A3 SREBF2 SRGN SRP54 SRPRA SRPRB SRPX2 SRSF8 SSBP3 SSR3 SSR4 SST SSTR1 ST3GAL4 ST6GALNAC1 STARD10 STARD7 STAT1 STAT2 STIM1 STK10 STK38L STK39 STN1 STOM STX12 STX3 STXBP3 SUCLG2 SULF1 SULT2B1 SUN1 SUPT6H SUPV3L1 SUSD3 SWAP70 SYBU SYK SYNE2 SYNJ2BP SYP SYT7 SYTL2 TAB2 TADA1 TAF7 TAGAP TANK TAP1 TAP2 TARDBP TBC1D1 TBC1D10A TBC1D10C TBC1D15 TBC1D9B TBPL1 TC2N TCIM TCN1 TDP2 TEAD4 TEF TESC TESK2 TEX2 TFCP2L1 TFPI2 TGFB1 TGFBI TGFBR2 TGM2 THBD THBS1 THEMIS2 THRA THRAP3 THSD4 THY1 TIFA TIMM9 TIMP1 TIPE1 TIPE3 TJP3 TKT TLCD2 TLCD4 TLE2 TM4SF1 TMCC3 TMEM127 TMEM128 TMEM131 TMEM132A TMEM158 TMEM164 TMEM165 TMEM168 TMEM170A TMEM204 TMEM208 TMEM236 TMEM238L TMEM38B TMEM45B TMEM59 TMEM63B TMEM72 TMEM87B TMEM8B TMEM92 TMEM98 TMIGD1 TMPRSS4 TMT1A TMX2 TNC TNF TNFAIP6 TNFRSF10D TNFRSF11A TNFRSF11B TNFRSF12A TNFRSF18 TNFRSF21 TNFRSF4 TNFRSF6B TNFSF12 TNFSF13 TNIP3 TNNC1 TNRC18 TNXB TOP2B TOR1B TOX3 TP53INP2 TPH1 TPM1 TPP2 TPR TRABD TRABD2A TRADD TRAF1 TRAFD1 TRAK1 TRAM2 TRAPPC10 TRAPPC6A TRIB2 TRIM21 TRIM24 TRIM27 TRIM29 TRIM38 TRNP1 TRPM4 TRPM6 TRPV2 TSEN54 TSLIG3C TSPAN6 TSPAN7 TST TSTD2 TTC13 TTC39A TTLL12 TTR TTYH3 TUBB2A TUBB2B TUFT1 TUSC1 TXNDC15 TXNIP TYMP UBA7 UBAC1 UBAP2 UBD UBE2E1 UBE2G2 UBE2L6 UBE3B UBL3 UBTF UCK2 UCKL1 UCN3 UCP2 UGDH UGP2 UGT2A3 UGT8 ULK3 UNC13D UNC5B UNC93B1 UNG UPF1 UQCC1 UQCRC2 USP12 USP19 USP22 USP54 USP7 USP8 UTP3 VAMP5 VANGL2 VAPA VAPB VASN VAV1 VAV3 VDR VIL1 VIPR1 VMP1 VNN2 VOPP1 VPS13D VPS37B VPS4B VSIG10 VSIG2 VWA1 VWF WARS1 WAS WASHC2C WBP11 WDR33 WDR44 WDR55 WDTC1 WEE1 WFDC2 WLS WNK2 WNK4 WNT5A WRNIP1 WSB2 XBP1 XK XKR8 XYLT1 XYLT2 ZBED4 ZBP1 ZBTB7A ZBTB7C ZC3H12A ZC3H4 ZDHHC16 ZDHHC18 ZFP36L2 ZFP91 ZFYVE9 ZG16 ZMIZ2 ZMYND8 ZNF213 ZNF217 ZNF219 ZNF350 ZNF518A ZNF552 ZNF564 ZNF57 ZNF592 ZNF664 ZNF672 ZNF703 ZNF747 ZNF768 ZNRF2 ZUP1 ZXDC ZYX ZZEF1
